Paper: PMC10088542
Source: Rummagene, which extracts columns of genes from supplementary tables. Genes are given as human symbols even where the study used another organism, and not in the table's order.

Column: jcav14p0634.nxml--Correlated_Gene
Caption: Table **2**  Co-expression analysis of DUSP1 in ECZFP36FOSFOSBEGR1ATF3NR4A1JUNBCSRNP1RGS1JUNTCIMBTG2CCN1KLF6SOCS3IL6NR4A3MAFFRHOBGPR183BHLHE40DUSP5PPP1R15AGEMSIK1EGR3
Genes (26): CSRNP1, IL6, PPP1R15A, JUN, EGR3, CCN1, RGS1, SOCS3, GPR183, KLF6, DUSP5, GEM, FOSB, RHOB, FOS, NR4A3, JUNB, NR4A1, MAFF, ATF3, SIK1, TCIM, BTG2, ZFP36, BHLHE40, EGR1
